Paper: PMC3573136
Gene lists read by software from the paper's tables and supplementary files (Rummagene). Names were converted to human gene symbols, whatever the organism studied; row order is not kept.

Column: ol-05-02-0427.nxml--Function_and_gene
Caption: the IC50 values and the mRNA levels of the 35 different genes were analyzed (**Table V**)  Pearson’s correlation coefficient between IC50 values for 5-FU or CDDP and mRNA expression levelFunction and geneTransportSLC22A1SLC22A2SLC22A3SLC23A2SLC31A1ABCB1ABCC1ABCC2ABCC3ABCC4ABCC5ABCC6ABCG2ATP7AATP7BDNA repairERCC1ERCC2ERCC3XPARad51BRCA1BRCA2HMGB1HMGB2MLH1MSH2PMS2RPP25MetabolismGSTP1GCLCGCLMTYMSDPYDUMPSMTHFR
Genes (34): ABCB1, ABCC1, ABCC2, ABCC3, ABCC4, ABCC5, ABCC6, ABCG2, ACTB, ATP7A, ATP7B, BRCA1, BRCA2, DPYD, ERCC1, ERCC2, ERCC3, GCLC, GCLM, GSTP1, HMGB1, HMGB2, MLH1, MSH2, MTHFR, PMS2, RPP25, SLC22A1, SLC22A2, SLC22A3, SLC23A2, SLC31A1, UMPS, XPA

Column: ol-05-02-0427.nxml--Unnamed_0
Genes (34): ABCB1, ABCC1, ABCC2, ABCC3, ABCC4, ABCC5, ABCC6, ABCG2, ATP7A, ATP7B, BRCA1, BRCA2, DPYD, ERCC1, ERCC2, ERCC3, GCLC, GCLM, GSTP1, HMGB1, HMGB2, MLH1, MSH2, MTHFR, PMS2, RPP25, SLC22A1, SLC22A2, SLC22A3, SLC23A2, SLC31A1, TYMS, UMPS, XPA
